Gene lists read by software from the paper's tables and supplementary files (Rummagene). Names were converted to human gene symbols, whatever the organism studied; row order is not kept.

Genes (5): MMP9 MMP2 LAMB1 CD44 CHI3L1
Column: main.nxml-Table_2-Gene

Paper: PMC12022689
